Paper: PMC7515530
Gene lists read by software from the paper's tables and supplementary files (Rummagene). Names were converted to human gene symbols, whatever the organism studied; row order is not kept.

Column: KCBT_A_1792218_SM3144.docx-0-Sup_Tab_1_Sequence_of_primers_for_Quantitative_reverse_transcription-PCR
Caption: Supplemental Material  Click here for additional data file
Genes (6): CXCR4 FERMT1 GAPDH ICAM1 MMP2 MMP9
